Paper: PMC8138725
Gene lists read by software from the paper's tables and supplementary files (Rummagene). Names were converted to human gene symbols, whatever the organism studied; row order is not kept.

Column: main.nxml--Gene
Caption: classes; the shrunken centroids of the 81-gene biomarker are included in Supplementary Table 1. **Table 2**  The centroids and standard deviations of 19 genes from the TGx-HDACi biomarkerBMFID1MYBL1DYRK3IFI6POTEMATP1B1ST3GAL5TUBB2ATMEM2FASE2F8CDK5R1RIPK1PPIL1AKAP8COILSUV39H1GPR183
Genes (19): AKAP8 ATP1B1 BMF CDK5R1 CEMIP2 COIL DYRK3 E2F8 FAS GPR183 ID1 IFI6 MYBL1 POTEM PPIL1 RIPK1 ST3GAL5 SUV39H1 TUBB2A

Column: mmc1.docx-0-Unnamed_0
Genes (80): AKAP8 AP5S1 ATP1B1 BMF BNIP1 CDK5R1 CEMIP2 CEP68 COIL CPEB4 DMXL1 DTWD1 DYRK3 E2F8 EAF2 ERRFI1 FAM117A FAM217B FAS GLDC GNAZ GPR183 HEY1 HIP1 HMCES ID1 IFI6 IL3RA INO80D INPP5F JADE2 JARID2 KLHL42 LIPH MEPCE MSL1 MXI1 MYBL1 MYO1E NEDD9 NRROS POTEM PPIL1 PSD3 PYM1 RAB11FIP1 RBM22 RIPK1 RNF24 RWDD3 SESN3 SGTB SLC12A6 SMIM14 SRGAP3 SRSF4 ST3GAL5 SUV39H1 SWT1 TBC1D16 TENT4B TMCC2 TMCC3 TMEM250 TMEM87A TMOD2 TNFRSF19 TPCN1 TRIM8 TUBB2A TULP4 UGCG YARS2 YES1 ZBTB1 ZFX ZFY ZNF280C ZNF282 ZNF383
